Paper: PMC12092741 (part 6 of 8)
Gene lists read by software from the paper's tables and supplementary files (Rummagene). Names were converted to human gene symbols, whatever the organism studied; row order is not kept.

Column: 41467_2025_59333_MOESM20_ESM.xlsx-Supplementary_Data_18-Unnamed_46
Genes (957): A3GALT2, ABCA7, ABCB9, ABCC1, ABCG1, ABHD15, ABTB3, ACACB, ACAP1, ACAT1, ACP2, ACSF3, ACTR5, ACY3, ADAM15, ADAMTS10, ADAP1, ADCK1, ADD3, ADGRA2, ADGRG5, ADK, ADM5, AGRN, AHRR, AIF1L, AIFM3, AIM2, AKT1, AKT3, ALDH3B1, ALOX15, AMACR, AMH, AMPD2, AMT, ANGPT2, ANKDD1A, ANKLE2, ANKRD36B, ANKRD55, ANXA2, ANXA6, APBB2, ARF3, ARHGEF17, ARHGEF19, ARHGEF7, ARID5A, ARID5B, ARIH2, ARL14EP, ARL16, ARMH1, ARPC5, ARTN, ARVCF, AS3MT, ASCL2, ASGR2, ASPH, ASPSCR1, ATF4, ATG7, ATP10D, ATP13A4, ATP1B1, ATP6V0D1, ATP6V0E2, ATP9A, AXIN2, B3GALT6, B3GLCT, B3GNT2, B4GALT1, BAHCC1, BAIAP2, BAK1, BAX, BBS2, BCAT1, BCR, BDH2, BEGAIN, BEND7, BICD2, BICDL2, BIK, BIN3, BIRC7, BLTP3A, BLVRA, BORCS7, BSCL2, BTBD6, BTG2, BTN3A2, BTN3A3, C19orf33, C1QTNF6, C1orf21, C20orf204, C2CD2L, C4B, C6orf120, C8orf58, CACHD1, CACNA2D2, CACNA2D4, CACNB3, CACUL1, CALHM2, CAMK1D, CAMSAP3, CAND2, CAPG, CAPN12, CARD9, CARNS1, CARS2, CASP8, CASQ1, CATSPERB, CBFA2T2, CC2D1B, CCDC102A, CCDC134, CCDC149, CCDC163, CCDC24, CCDC25, CCDC42, CCDC57, CCHCR1, CCM2, CCR1, CCR3, CCR4, CCS, CCZ1B, CD101, CD151, CD164L2, CD200R1, CD248, CD27, CD34, CD48, CD5, CD55, CD9, CDC16, CDC42BPB, CDC42EP1, CDC7, CDCP1, CDH1, CDH2, CDK18, CDK2AP1, CDKN1C, CDPF1, CEND1, CENPX, CEP104, CEP170B, CERS4, CFAP44, CFAP45, CFAP97D2, CHGB, CHI3L2, CHMP6, CHRNA5, CHRNB1, CHRNE, CHST12, CHST15, CHURC1, CIAO1, CIAO3, CISH, CKAP2, CLBA1, CLDN15, CLEC3B, CLMN, CLN8, CLSTN3, CMKLR1, CMTM8, CNIH4, CNTROB, COG5, COL18A1, COL23A1, COL4A1, COL6A1, COL6A2, COQ8A, CORIN, COX19, CPEB4, CPNE2, CPSF1, CPT1B, CPT1C, CPXM1, CREG1, CRELD2, CRIP2, CROCC2, CRYGN, CSNK1E, CSTB, CTAGE8, CTC1, CTSB, CTSG, CTSW, CTSZ, CXCL5, CXXC5, CYB5R1, CYB5R3, CYP21A2, CYP27A1, CYP4F22, DAGLB, DCHS1, DCTN5, DDAH2, DDI2, DDO, DDR1, DDX55, DEGS2, DEPDC7, DES, DGKQ, DHCR24, DHRS12, DHRS9, DHX58, DIPK1B, DIRAS1, DISC1, DISP2, DIXDC1, DMPK, DNAAF5, DNAJC18, DNTT, DNTTIP1, DOC2B, DOCK10, DOK4, DPEP2, DPY19L1, DRAM1, DRAXIN, DSE, DSTN, DTNBP1, DUS2, DUSP16, DUSP3, DYNLT5, EBF4, ECH1, ECHDC2, ECM1, EDAR, EDARADD, EDN3, EEF1AKMT3, EFCAB12, EHD1, EIF5A, ELAPOR1, ELK3, ELL, EMILIN1, ENGASE, ENO1, ENO2, ENTPD2, EPHB4, ERICH1, ERN1, ESR1, ETV7, EXOSC7, EYA3, FAAH, FAM110A, FAM120B, FAM124B, FAM131A, FAM149A, FAM53B, FANCA, FAS, FASTKD4, FBLN5, FBXO2, FBXO42, FERMT1, FGFRL1, FIGNL1, FIS1, FLNB, FLOT1, FLT1, FLYWCH1, FOXRED2, FRAT2, FREM1, FTSJ3, FUT7, FXYD2, FZD6, GABBR1, GALC, GALNS, GBGT1, GCC2, GCNT2, GDF7, GDPD3, GDPD5, GFER, GFM1, GGCX, GIPC1, GLMP, GNA11, GNA12, GNG7, GNMT, GOLGA8B, GOLM1, GPANK1, GPAT3, GPC4, GPD1L, GPD2, GPN3, GPR146, GPR20, GPRASP1, GPT2, GPX7, GRIK5, GSDMA, GSDMB, H3-3A, HAAO, HAL, HBZ, HDDC2, HEATR3, HEATR6, HELZ2, HEXD, HIP1, HIVEP3, HLA-B, HLA-DOB, HLA-DQB1, HLA-DRB5, HLA-E, HLCS, HM13, HOPX, HOXA10, HOXA4, HOXA5, HOXB2, HOXB3, HOXB4, HOXB7, HOXC4, HPD, HPS1, HS6ST1, HSD17B8, HSD3B7, HTRA3, HYAL3, IBA57, ICAM4, ICAM5, IER3, IFFO2, IFITM3, IFT38, IGHMBP2, IGSF23, IGSF9B, IKZF1, IL12RB1, IL17RC, IL27RA, IL40, INAFM1, INPP5B, INTS5, IQCE, IQCN, IQSEC3, IRF1, IRF5, IRF6, IRF7, IRS1, IRS2, ISCU, ITFG2, ITGAD, ITGAE, ITGB7, ITIH4, IVD, JAM3, KBTBD11, KCNAB2, KCNAB3, KCNC4, KCNG2, KCNK17, KCNN4, KCTD10, KCTD11, KDM1B, KIAA0408, KIAA0930, KIF1B, KIFC3, KLF11, KLHDC7B, KLHL26, KLHL30, KLHL6, KMO, KNSTRN, KRABD3, KRT18, KRT72, KRT8, L3MBTL4, LAMB2, LCAT, LDHAL6A, LDLRAD2, LGALS2, LGALS3BP, LHPP, LIAT1, LILRB2, LMNA, LOC102724023, LPCAT1, LPIN1, LPIN3, LPP, LRATD2, LRRC14, LRRC23, LRRC25, LRRC27, LRRC45, LRRC46, LRRC56, LRRC61, LRRC8D, LRRFIP2, LSM4, LSM7, LTK, LY6G5C, LYPD6B, LYSMD4, MAD1L1, MAGEF1, MAN2B1, MAN2C1, MAP3K12, MAP3K13, MAP3K5, MAPK14, MAPK3, MAPRE1, MARVELD1, MAST3, MBTPS1, MCM6, MDM4, ME3, MEI1, METRNL, METTL13, METTL16, METTL26, MGAT1, MGLL, MGMT, MGRN1, MICB, MLLT1, MMEL1, MMP17, MORN3, MPPE1, MRI1, MRM2, MROH7, MRPL23, MRPL43, MRPS21, MSH2, MSRA, MT1E, MVB12B, MX2, MYCN, MYH3, MYO15B, MYO1C, MYO7B, NAALADL1, NAPRT, NAV1, NBPF1, NCOR1, NDUFAF8, NDUFS8, NEIL2, NEURL1B, NFATC1, NFE2, NFKBIE, NFU1, NHERF2, NIN, NIPSNAP1, NLGN2, NME2, NMRAL1, NMUR1, NOC2L, NOG, NOTCH4, NOXA1, NPDC1, NPTXR, NQO2, NR1H3, NR2F6, NRP1, NRXN2, NSD1, NSMF, NSUN4, NSUN7, NT5C3B, NT5DC2, NTN5, NTNG1, NTSR1, NUDT17, NUDT18, NUP93, OAF, OAS1, OASL, OAT, ODAD1, OGFOD3, OPN1SW, OPRL1, OR13A1, ORAI1, ORAI2, ORMDL3, OSBPL5, OVGP1, P2RX4, P2RX5, P3H3, PADI6, PAFAH1B2, PAG1, PAQR6, PARP12, PARP3, PCBP3, PCDH12, PCDHGA1, PCDHGA10, PCDHGA4, PCDHGA7, PCGF3, PCK2, PCP2, PCYOX1L, PDCD6IP, PDCD7, PDE8A, PDXDC1, PDZD4, PER3, PEX5, PGAP3, PGBDF, PGGT1B, PHETA2, PHF19, PHYKPL, PI16, PIAS2, PIK3IP1, PIK3R3, PILRB, PINLYP, PIP5KL1, PISD, PKD1L1, PLAAT3, PLAGL1, PLCH2, PLD2, PLD6, PLEC, PLEKHB1, PLEKHG2, PLEKHG4, PLEKHG5, PLEKHO2, PLOD1, PLPP5, PLSCR3, PLTP, PLXND1, PNMA8A, PNMA8B, PNPLA7, PNRC1, PODXL2, POFUT3, POMGNT1, POMZP3, POR, POU5F1, PPFIBP2, PPM1F, PPP1R1B, PPP1R9A, PPP2R3C, PPP2R5A, PRDX2, PRKD2, PRMT6, PROCA1, PRR4, PRSS2, PRX, PRXL2A, PRXL2B, PSMB8, PSMB9, PSMD9, PTGIR, PTH2R, PTK7, PTPN1, PTPN12, PTPRJ, PTTG1IP, PXDN, PXK, QRICH1, QTGAL, RAB15, RABEP1, RAD54B, RALGPS1, RAPGEF3, RASA3, RASSF1, RASSF6, RBIS, RCC1, RCN3, RELT, RETREG2, RETSAT, RFC2, RGMA, RGS12, RGS3, RHOU, RILPL2, RIN1, RIN2, RNASET2, RNF112, RNF182, RNF185, ROBO4, RPAP1, RPL28, RPS18, RPS6KA1, RPS6KA4, RPS6KL1, RPS8, RPTOR, RRAD, RRM1, RTN4R, RUBCNL, RUNX2, S100PBP, SACK1G, SALL4, SAMD10, SAT2, SAXO1, SAXO2, SCAMP2, SCAP, SCARF1, SCD, SCIMP, SCRN1, SCRN2, SDK2, SEC14L1, SEC16A, SEC31B, SELENON, SEMA7A, SEMG1, SENP7, SERPINB9, SERTAD3, SFRP2, SFTA2, SFXN4, SGF29, SGTA, SH3BP1, SH3PXD2A, SH3YL1, SHKBP1, SHMT1, SHTN1, SIGLEC12, SIGMAR1, SIRPB1, SIRT3, SKIC2, SLC12A7, SLC22A4, SLC22A5, SLC25A29, SLC25A34, SLC25A45, SLC26A8, SLC27A3, SLC2A9, SLC39A1, SLC41A1, SLC46A2, SLC5A10, SLC60A1, SLC66A1, SLC67A2, SLC68A1, SMAGP, SMARCD2, SMDT1, SMG5, SMIM38, SMPD2, SMUG1, SNAPC2, SNAPC4, SNED1, SNUPN, SNX1, SNX11, SNX20, SNX32, SOCS3, SOX15, SP140, SPATA20, SPATS2L, SPEG, SPG11, SPG7, SPIRE2, SPON2, SPSB2, SPTBN1, SPTBN5, SQLE, SREBF2, SSH2, SSTR3, ST6GALNAC2, ST6GALNAC3, ST7L, STAB1, STARD10, STK32C, STOML1, STX2, STX4, SULT1A2, SURF1, SYNE3, SYNGR1, SYPL2, TACC3, TAFA1, TAL1, TBC1D1, TBC1D2B, TBC1D9, TBC1D9B, TBK1, TBKBP1, TC2N, TCF19, TDRKH, TEF, TEK, TGFB3, THEM4, THEMIS2, TIE1, TIMM10, TJP2, TK2, TLCD2, TLE2, TLR6, TMC6, TMED9, TMEM121B, TMEM187, TMEM191C, TMEM204, TMEM205, TMEM25, TMEM273, TMEM41B, TMEM51, TMEM63C, TMEM81, TMOD2, TMT1A, TMTC1, TNFSF12, TNK1, TNNI2, TNNT3, TOP1MT, TP53I11, TPBG, TPD52, TPM1, TPM3, TPRA1, TRAF2, TRAF3, TRARG1, TRIM26, TRIM37, TRIM39, TRIM6, TRIP6, TRPM2, TRPM4, TRPV3, TSPAN2, TSPAN32, TSPAN33, TSPAN4, TSPEAR, TTC9, TTLL3, TUBB4A, TUBGCP2, TVP23A, U2AF1L4, UAP1L1, UCN, ULK3, UNC13D, USP22, USP47, USP6, UST, UTP25, VARS2, VKORC1L1, VPS13C, VWF, VXN, WASHC1, WASHC2C, WDR81, WDR97, WHRN, WIPI2, WNK4, WNT10A, WRAP73, WWC2, XYLT1, YBEY, YEATS4, YJEFN3, YPEL3, ZBED4, ZBTB47, ZC3H12C, ZCCHC14, ZCWPW1, ZDHHC1, ZDHHC3, ZDHHC6, ZDHHC7, ZFP57, ZFP90, ZNF160, ZNF205, ZNF266, ZNF282, ZNF322, ZNF329, ZNF417, ZNF500, ZNF503, ZNF518B, ZNF532, ZNF575, ZNF589, ZNF593, ZNF727, ZNF736, ZNF827, ZSWIM7

Column: 41467_2025_59333_MOESM21_ESM.xlsx-Supplementary_Data_19-Unnamed_27
Genes (339): ABHD15, ABTB2, ABTB3, ACAP1, ADGRA2, ADORA2A, AHDC1, AHRR, AIFM2, AK3, ALKAL2, ALOX5, ANKDD1A, ANKH, ANKRD11, ANKS1A, AOAH, ARHGAP27, ARHGEF17, ARHGEF18, ARHGEF19, ARID5A, ASGR1, ASPSCR1, ATP13A4, B3GALT4, B3GLCT, B4GALT1, BAHD1, BBS2, BCAT1, BCL3, BGLAP, BIK, BLVRA, BTBD19, C19orf33, C1orf21, C8orf58, CACHD1, CACNB3, CACUL1, CAPG, CAPZB, CARMIL2, CARS2, CBFA2T3, CBX7, CCDC154, CCL16, CCL19, CCSER2, CD248, CD300A, CD5, CD52, CD81, CDH15, CDH2, CFAP45, CHMP7, CHRNA5, CHST12, CLDN15, CLDN9, CLEC16A, CLEC3B, CLMN, CMTM8, CNGB1, CRACR2B, CREG1, CRYGN, CTSK, CXXC5, CYRIA, DAGLA, DDR1, DENND5A, DES, DIPK1B, DLK1, DNAH10, DOK2, DOK4, DPEP2, DPY19L1, DUSP16, DZIP3, EEIG1, EFCAB8, ELK3, ENC1, EPHA4, EPPK1, EPS8L2, ERMP1, EVA1B, FADS2, FAM114A1, FAM234B, FARP2, FBXO2, FDFT1, FERMT1, FGR, FITM1, FKBP5, FLOT1, FOXD4, FOXK1, FREM1, FXYD2, GAL3ST4, GAS2L2, GDPD5, GGA2, GLB1L2, GNA11, GNA12, GNPTAB, GPSM3, H1-3, HCN3, HEG1, HERC2, HIC2, HLA-DMA, HLA-DPA1, HLA-E, HLCS, HNRNPUL1, HOXA10, HOXA3, HOXA4, HOXA6, HOXB2, HOXB3, HOXB4, HSPG2, HTRA3, ICAM5, IFITM1, IL27RA, IL7, IRS1, ITGAX, ITPKB, ITPKC, JAML, JAZF1, KCNN4, KDM1B, KLHDC8B, KLHL21, KLRG1, KRT1, KRT8, L3MBTL4, LAMB2, LCN6, LDLRAP1, LGALS3BP, LGALS9C, LIAT1, LIMD1, LIMD2, LIME1, LOC728743, LOXL1, LPP, LRRN4, LSM7, LYPD6, LYPD6B, LYSMD4, MAML2, MAN1C1, MAPK13, MBLAC1, MCOLN2, METTL24, MICB, MMACHC, MMP17, MMS19, MPG, MT2A, MTA1, MVB12B, MYCN, NEURL1, NEURL1B, NFKBIA, NINJ2, NIPSNAP1, NMUR1, NOD2, NOTCH1, NOTCH4, NR2F6, NT5DC3, NUDT14, OAF, OAT, OMA1, OR13A1, OXNAD1, PARP12, PARP8, PBX2, PDE4DIP, PDXP, PDZK1IP1, PEA15, PELP1, PHLDB3, PIEZO1, PIGS, PITPNA, PLBD1, PLXND1, PMM1, PNMA8B, POMT2, PPFIBP2, PPM1F, PPP1R16B, PRR29, PTGIR, PTK6, PTPRA, PXK, RAB15, RALGDS, RARRES2, RASA3, RBP5, RCN1, REEP4, RENBP, RGS10, RIPOR1, RNF144A, RNF145, ROBO4, RPH3AL, RPS6KA2, RPS6KL1, RSAD2, RSBN1L, RUBCNL, S100A10, SAMD10, SCUBE3, SDK2, SEC31B, SELPLG, SERPINB9, SESN1, SESN2, SH2D6, SHD, SIK3, SKI, SLC12A7, SLC22A5, SLC27A3, SLC2A1, SLC41A1, SLC49A3, SLCO4A1, SMO, SNED1, SORT1, SOX15, SOX18, SP6, SPDEF, SPPL3, SPTBN5, SPTLC2, ST6GALNAC6, STARD10, STK40, STOML1, SUSD1, SYDE2, SYNGAP1, TAL1, TBC1D1, TBK1, TBKBP1, TBX6, TCEANC2, TENT4A, TFAP2E, TIE1, TIGD2, TMCC2, TMEM273, TMEM40, TMT1A, TMTC1, TNF, TNFRSF10A, TRAF1, TRAK2, TRIM15, TRIM22, TSBP1, TSPAN1, TSPAN2, TVP23A, UAP1L1, ULK3, USP24, UST, UTP25, VWF, WBP1L, WNK4, XKR6, XYLT1, YAF2, YJEFN3, ZAP70, ZBTB42, ZC3H12C, ZC3H3, ZFTA, ZGLP1, ZNF518B, ZNF575, ZNF598, ZNF827, ZNF844, ZSWIM1, ZYG11A

Column: 41467_2025_59333_MOESM21_ESM.xlsx-Supplementary_Data_19-Unnamed_42
Genes (567): ABCB9, ABCC1, ABCG1, ABHD15, ABLIM1, ABTB2, ABTB3, ACAP1, ACCS, ACOT11, ACOT7, ACOX3, ACP5, ADAM8, ADAMTSL4, ADARB1, ADD3, ADGRA2, ADGRE2, ADK, ADM5, ADORA2A, AHDC1, AHRR, AIFM2, AIFM3, AK3, ALKAL2, ALOX5, AMPD2, ANKDD1A, ANKH, ANKRD11, ANKRD55, ANKS1A, ANXA6, AOAH, ARAP1, ARHGAP27, ARHGEF17, ARHGEF18, ARHGEF19, ARHGEF7, ARID5A, ASGR1, ASPSCR1, ATG10, ATG7, ATP13A4, ATP1B1, ATP8B2, B3GALT4, B3GLCT, B4GALT1, BAHD1, BAX, BBS2, BCAT1, BCL3, BEND7, BGLAP, BIK, BLVRA, BTBD19, BTN3A3, C11orf21, C19orf33, C1QTNF3, C1orf21, C20orf204, C2CD2, C8orf58, CACHD1, CACNA1G, CACNA2D2, CACNB3, CACUL1, CAMK1D, CAND2, CAPG, CAPZB, CARMIL2, CARNS1, CARS2, CBFA2T3, CBX7, CCDC154, CCL16, CCL19, CCM2, CCSER2, CD151, CD248, CD300A, CD5, CD52, CD81, CDC7, CDH15, CDH2, CDK18, CENPM, CFAP45, CHLSN, CHMP7, CHRNA5, CHST12, CISH, CLDN15, CLDN9, CLEC16A, CLEC3B, CLMN, CMIP, CMTM7, CMTM8, CNGB1, CNMD, COG5, COMT, CPNE7, CR2, CRACR2B, CREG1, CRYGN, CSGALNACT1, CSK, CSNK1E, CTSK, CXXC5, CYB5R3, CYRIA, DAGLA, DDR1, DENND5A, DES, DGKZ, DHX30, DIPK1B, DLK1, DNAH10, DNMT3B, DOK2, DOK4, DPEP2, DPY19L1, DSE, DTNBP1, DUSP16, DZIP3, ECM1, EEIG1, EFCAB8, EFNA1, EHMT2, ELF5, ELK3, ENC1, EPHA4, EPPK1, EPS8L2, EPSTI1, ERMP1, EVA1B, FADS2, FAM110A, FAM114A1, FAM124B, FAM131A, FAM234B, FARP2, FBXO2, FDFT1, FERMT1, FGR, FITM1, FKBP5, FKRP, FLNB, FLOT1, FOXD4, FOXK1, FREM1, FUT2, FXYD2, GABBR1, GAL3ST4, GALC, GALE, GAS2L2, GASK1B, GDPD5, GGA2, GIT1, GLB1L2, GNA11, GNA12, GNPTAB, GPSM3, GRB7, GSE1, H1-3, HCN3, HEG1, HERC2, HIC2, HIVEP3, HLA-DMA, HLA-DPA1, HLA-E, HLCS, HNRNPUL1, HOPX, HOXA10, HOXA3, HOXA4, HOXA6, HOXB2, HOXB3, HOXB4, HSD3B7, HSPG2, HTRA3, ICAM2, ICAM5, IFITM1, IL11RA, IL17RC, IL17RE, IL27RA, IL6ST, IL7, INAFM1, IQCE, IQSEC3, IRF5, IRS1, ISYNA1, ITGAX, ITPKB, ITPKC, JAML, JAZF1, KCNK16, KCNN4, KCNQ1, KCNQ4, KDM1B, KIFC3, KLHDC8B, KLHL21, KLRG1, KRT1, KRT8, L3MBTL4, LAMB2, LCN6, LDHA, LDLRAP1, LGALS2, LGALS3BP, LGALS9C, LIAT1, LIMD1, LIMD2, LIME1, LMNA, LOC728743, LOXL1, LPP, LRRC20, LRRC32, LRRC8D, LRRN4, LSM7, LSP1, LST1, LTBP3, LTK, LYPD6, LYPD6B, LYSMD2, LYSMD4, MAD1L1, MAML2, MAN1C1, MAPK13, MAPKBP1, MBLAC1, MCF2L, MCOLN2, ME3, METTL24, METTL9, MFSD1, MGAT5B, MICB, MKNK1, MMACHC, MMP17, MMS19, MOV10, MPG, MPPED2, MPRIP, MSH5, MSRA, MT2A, MTA1, MUC4, MVB12B, MYCN, NCALD, NENF, NEURL1, NEURL1B, NFATC1, NFE2, NFKBIA, NFKBIL1, NHERF2, NIBAN2, NIN, NINJ2, NIPSNAP1, NMUR1, NOD2, NOTCH1, NOTCH4, NR2F6, NRXN2, NSD1, NT5C2, NT5DC3, NUDT14, OAF, OAS2, OAT, OBSCN, OMA1, OPA1, OPRL1, OR13A1, OXNAD1, PARP12, PARP8, PARVB, PBX2, PDE4DIP, PDE8A, PDLIM4, PDXP, PDZK1IP1, PEA15, PELP1, PFKL, PHLDB1, PHLDB3, PIEZO1, PIGS, PIK3IP1, PIP5KL1, PITPNA, PLAGL1, PLAT, PLBD1, PLXND1, PMM1, PNMA8B, POMT2, PPFIBP2, PPM1F, PPP1R16B, PPP1R18, PPP1R9A, PRKCB, PRR29, PRR4, PRX, PTGIR, PTK6, PTK7, PTPRA, PTPRJ, PTPRN2, PXK, PYCARD, PYGM, RAB15, RAB34, RALGDS, RAPGEF1, RARRES1, RARRES2, RASA3, RBP5, RCN1, REEP4, RELT, RENBP, RERE, RFFL, RGMA, RGS10, RGS12, RGS3, RHCE, RHD, RIPOR1, RNASEH2B, RNF144A, RNF145, RNF182, RNF185, RNF39, ROBO4, RPH3AL, RPS6KA2, RPS6KA4, RPS6KL1, RRBP1, RRP12, RSAD2, RSBN1L, RUBCNL, RUNX2, S100A10, SALL4, SAMD10, SCARF1, SCRN1, SCUBE3, SDK2, SEC31B, SELPLG, SENP7, SERPINB9, SESN1, SESN2, SH2D6, SHD, SIGLEC6, SIK3, SIL1, SKAP1, SKI, SLC12A4, SLC12A7, SLC22A5, SLC25A25, SLC27A3, SLC2A1, SLC2A6, SLC35G2, SLC41A1, SLC49A3, SLC5A10, SLCO4A1, SMO, SNED1, SNUPN, SNX20, SORT1, SOX15, SOX18, SP6, SPATS2L, SPDEF, SPINT2, SPPL2B, SPPL3, SPTBN1, SPTBN5, SPTLC2, ST3GAL1, ST6GALNAC6, STARD10, STEAP3, STIM2, STK24, STK40, STOML1, STX2, SULT1A2, SUSD1, SYDE2, SYNGAP1, TAL1, TAPBP, TBC1D1, TBK1, TBKBP1, TBX6, TC2N, TCEANC2, TEK, TENT4A, TESPA1, TFAP2E, TGFB3, THRA, TIE1, TIGD2, TJP2, TMC6, TMCC2, TMEM25, TMEM273, TMEM40, TMEM51, TMEM79, TMIGD2, TMT1A, TMTC1, TNF, TNFRSF10A, TPD52, TPD52L1, TPM1, TPRA1, TRAF1, TRAF3IP2, TRAK2, TRIM15, TRIM22, TSBP1, TSPAN1, TSPAN14, TSPAN2, TSPAN4, TTC39C, TVP23A, UAP1L1, UHRF1, ULK3, URGCP, USP24, UST, UTP25, VARS2, VWA1, VWF, WBP1L, WDR25, WHRN, WIPI2, WNK4, XKR6, XYLT1, YAF2, YJEFN3, YPEL3, ZAP70, ZBTB42, ZC3H12C, ZC3H3, ZFTA, ZGLP1, ZNF518B, ZNF575, ZNF598, ZNF641, ZNF746, ZNF827, ZNF844, ZSWIM1, ZYG11A

Column: 41467_2025_59333_MOESM21_ESM.xlsx-Supplementary_Data_19-Unnamed_46
Genes (603): A3GALT2, ABCB9, ABCC1, ABCG1, ABHD15, ABLIM1, ABTB3, ACAD8, ACCS, ACOT7, ACP5, ACTMAP, ACTR5, ADAM15, ADAMTS10, ADARB1, ADCK1, ADD3, ADGRA2, ADGRE2, ADGRG1, ADK, ADORA2A, AFDN, AGAP4, AHRR, AIFM2, AIFM3, AK1, AKT1, ALOX15, AMACR, AMPD2, AMT, ANGPT2, ANKDD1A, ANKH, ANKRD36B, ANKRD55, ANXA6, AOAH, AP3M2, APOBEC3D, ARHGEF17, ARHGEF18, ARHGEF7, ARID5A, ARL14EP, ARL16, ARMH1, ARPC5, ARRDC5, ARVCF, AS3MT, ASCL2, ASGR1, ASPSCR1, ATG7, ATOH8, ATP13A4, ATP1B1, ATP5IF1, ATP6V0D1, ATP8B2, ATP9A, B3GLCT, B3GNT2, B4GALT1, BAG3, BAK1, BAX, BBS2, BCAT1, BEGAIN, BEND7, BICDL2, BIK, BIN1, BIN3, BLTP3A, BRD2, BTN3A1, C19orf33, C1orf21, C20orf204, C2CD2, C4B, CACHD1, CACNA2D2, CACNB3, CACUL1, CALHM2, CAMK1D, CAMTA2, CAND2, CAPG, CARNS1, CARS2, CASP8, CASQ1, CAT, CBFA2T3, CCDC102A, CCDC163, CCDC9, CCNL1, CCR1, CCR3, CCS, CCSER2, CD151, CD164L2, CD248, CD34, CD40, CD5, CD55, CD81, CD9, CDC16, CDC42, CDC7, CDH2, CDK10, CDK18, CDK2AP1, CDKN1C, CEP85, CFAP45, CFAP97D2, CHGB, CHI3L2, CHRNA5, CHST12, CIITA, CKAP2, CLDN15, CLEC3B, CLIC5, CLMN, CMTM7, CMTM8, COG5, COL6A1, COQ8A, CPLANE2, CPT1C, CREG1, CRIP2, CROCC2, CSGALNACT1, CSNK1E, CTSB, CTSK, CXXC5, CYB5R3, CYP21A2, CYRIA, DAGLA, DDAH2, DDO, DDR1, DDX55, DEGS2, DES, DIPK1B, DIRAS1, DISC1, DISP2, DNAI3, DNAJB12, DOC2B, DOK4, DPEP2, DPY19L1, DRAXIN, DSE, DTNBP1, DUSP16, DUSP22, DZIP3, ECH1, ECHDC2, ECM1, EEF1AKMT3, EIF5A, ELK3, ELL, EMILIN1, EML6, ENC1, EPHA4, EPHB4, EPPK1, EPSTI1, ERICH1, ERMP1, ERN1, EXOSC7, FAAH, FAM110A, FAM124B, FAM131A, FASTKD4, FBLN5, FBXO2, FERMT1, FIS1, FKRP, FLNB, FOXK1, FOXRED2, FREM1, FUT7, FXYD2, GAL3ST4, GALC, GALE, GALT, GATD3, GBGT1, GCAT, GCC2, GDPD5, GFM1, GFRA2, GINS2, GIT1, GLMP, GNA11, GNA12, GPAT3, GPER1, GPR146, GRAMD1B, GRIK5, H3C6, HAAO, HDDC2, HEG1, HERC2, HIVEP3, HLA-DPA1, HLA-DPB1, HLA-E, HLCS, HOPX, HOXA4, HOXB2, HOXB3, HOXB4, HOXC4, HSD3B7, HTRA3, HYAL3, IBA57, ICAM4, ICAM5, IER3, IFT38, IGSF23, IL17RC, IL17RE, IL27RA, INF2, IQCE, IQSEC3, IRF5, IRS1, ITGAD, ITPR3, IVD, KCNC4, KCNK17, KCNN4, KCTD11, KDM1B, KIF19, KIFC3, KLRG1, KRT18, KRT72, L3MBTL4, LAMB2, LARGE2, LBHD1, LCAT, LCN8, LDHAL6A, LGALS2, LGALS3BP, LIAT1, LIMD1, LIME1, LIMS2, LMNA, LOC102724023, LPP, LRRC25, LRRC8D, LSM7, LTK, LY6G5C, LYPD6B, LYSMD4, MAD1L1, MAGEF1, MAML2, MAN1C1, MAPKAPK3, MAPRE1, MEN1, METTL13, METTL9, MFHAS1, MFSD1, MGMT, MICA, MKNK1, MMEL1, MMP17, MNMIP1, MORN3, MPI, MPP2, MROH7, MRPL20, MRPL21, MRPL23, MRPL43, MRPL53, MSC, MSRA, MT1E, MVB12B, MYCN, MYO15B, NAPRT, NCALD, NCOR2, NDST1, NECAB3, NEURL1B, NFATC1, NFE2, NHERF2, NIN, NIPSNAP1, NME2, NMUR1, NOG, NOTCH4, NOXO1, NPHP4, NR2F6, NRP1, NRXN2, NSD1, NT5C2, NT5M, NTN5, NTSR1, NUDT14, NUP210L, OAF, OAS1, OAS3, OAT, OPRL1, OR13A1, OR2W3, ORMDL3, OXNAD1, PAQR6, PARP12, PARP8, PCGF3, PDE8A, PDK1, PDZK1IP1, PEX5, PFKL, PGBDF, PHF19, PHLDB3, PIK3IP1, PIK3R3, PIM3, PINLYP, PIP5KL1, PITPNA, PLAAT3, PLAGL1, PLCG2, PLEC, PLEKHB1, PLEKHG5, PLPP6, PLXND1, PM20D1, PNMA8A, PODXL2, POFUT3, POLM, POLR2D, POLR2J, PPA1, PPDPF, PPHLN1, PPP1R9A, PPP2R3C, PPP2R5A, PPT2, PRKCB, PROB1, PROCA1, PRPF6, PRR29, PRR4, PRX, PRXL2A, PRXL2B, PSD, PTK7, PTPN12, PTPRJ, PXK, RAB15, RAB25, RAB34, RAPGEF1, RASA3, RASSF1, RCN1, REEP4, RELT, RERE, RGMA, RGS12, RGS3, RIPOR1, RNASET2, RNF112, RNF145, RNF182, RNF185, ROBO4, RPAP1, RPS18, RPS6KL1, RRBP1, RRP12, RSRP1, RUBCNL, S100PBP, SAMD10, SATB1, SCARF1, SCO2, SCRN1, SCRN2, SDK2, SEC31B, SENP7, SERPINB9, SERTAD3, SESN1, SH3RF3, SH3YL1, SHD, SIGLEC12, SLC12A7, SLC20A1, SLC22A31, SLC22A5, SLC25A29, SLC25A34, SLC26A5, SLC26A8, SLC27A3, SLC5A10, SLC66A1, SLCO4A1, SLFN5, SMDT1, SMIM38, SMPD2, SNED1, SNUPN, SNX20, SOX15, SPATA20, SPATS2L, SPG7, SPIRE2, SPPL3, SPRED3, SPTBN1, SPTBN5, SPTLC2, SSH2, ST6GALNAC3, ST7L, STARD10, STEAP3, STIM2, STK24, STMN1, STOML1, STX2, SULT1A2, SURF1, SUSD1, SYPL2, TACSTD2, TALDO1, TBC1D1, TBK1, TBX21, TBX6, TC2N, TCEANC2, TEF, TEK, TENT4A, TESPA1, TGFB3, THEM4, THRA, TIE1, TIGD2, TJP2, TLCD2, TLR6, TMC6, TMEM144, TMEM187, TMEM191C, TMEM205, TMEM25, TMEM258, TMEM273, TMEM41B, TMEM51, TMEM81, TMIGD2, TMOD2, TMT1A, TMTC1, TNF, TNFSF12, TNK1, TNNT3, TPD52, TPM1, TRIM22, TRIM26, TRIM46, TRIM5, TRIM69, TSPAN15, TSPAN2, TSPAN33, TSPAN4, TTC39C, TUBB4A, TUBGCP2, TVP23A, UAP1L1, ULK3, USP22, USP24, UST, UTP25, VAMP2, VARS2, VPS16, VWF, WDR6, WDR86, WFIKKN1, WHRN, WIPI2, WNK4, WWC2, XYLT1, YEATS4, YJEFN3, YPEL3, ZBED4, ZC2HC1A, ZC3H12C, ZDHHC19, ZFAND2A, ZFP90, ZNF503, ZNF518B, ZNF589, ZNF593, ZNF683, ZNF827, ZNF844, ZNG1A

Column: 41467_2025_59333_MOESM22_ESM.xlsx-Supplementary_Data_20-Unnamed_27
Genes (369): AACS, ABCC2, ABTB2, ABTB3, ACAT1, ADAP1, ADAT1, ADGRA2, AIM2, ANKDD1A, ANKRD11, ANKRD28, ANKRD33B, ANO7, APOL6, ARHGAP31, ARHGEF17, ARID5A, ARMH1, ATG4D, ATL3, ATN1, AVIL, BAHCC1, BAIAP2L1, BCAR3, BFSP1, BLK, BTG2, C12orf43, C1orf174, C8orf58, CA6, CABIN1, CACNA2D4, CALHM1, CARMIL1, CARS2, CCDC149, CCDC25, CCDC40, CCDC57, CCDC88B, CCL16, CCL19, CCR1, CCSER2, CD19, CD1D, CD300LB, CD38, CD48, CD72, CD81, CDC42BPB, CEACAM6, CECR2, CFAP251, CFAP46, CHI3L1, CHMP7, CHST15, CHST2, CLEC9A, CLN8, CNPY3, COL18A1, COL23A1, COL4A1, COPRS, COQ8A, COTL1, CPEB4, CPNE2, CPSF4L, CTSG, CTSK, CTSZ, D2HGDH, DAGLA, DENND4B, DNAH10, DOCK1, DOCK10, DOK2, DRICH1, DUSP22, DUSP3, DYNC2I1, EBF1, ECE1, EEIG1, EHD1, ENC1, EPHA4, EPS8L2, ERN1, ESYT2, FAM50B, FAM53B, FBLN5, FCER2, FCGBP, FCRL3, FITM1, FLT1, FLYWCH1, FOLR3, FRMD4A, FRMD5, FRMD8, G0S2, GABRD, GAK, GALNS, GATAD2B, GDPD5, GET4, GLTP, GNA12, GOLGA3, GP1BA, GPR65, GZMB, H6PD, HAL, HLA-DOB, HMGN4, HRC, HS3ST3B1, HSBP1, HSD17B8, HTRA3, IFITM1, IGF1R, IGHMBP2, IL27, ILDR1, INTS15, IQSEC1, IRAK2, ITGB2, ITGB7, KBTBD11, KCNAB3, KCNE1, KEL, KIAA0513, KLF11, KLRK1, KSR1, LCN8, LGALS4, LGALS9C, LIMD2, LIME1, LINGO3, LONP2, LOXL1, LPCAT1, LPIN1, LRIG1, LRP5, LSM7, MAML3, MAN2A2, MAP2K1, MAP2K6, MAST2, MAST3, MCM2, MEGF6, METAP1D, METRNL, MLLT1, MMP17, MOB3A, MPG, MRGPRD, MRM3, MRO, MSRB2, MT2A, MTF1, MUS81, MX1, MYO1H, MYO5C, MYOM2, NADSYN1, NDUFC2, NEURL1B, NKG7, NMUR1, NOC2L, NOP14, NOSIP, NOTCH1, NPEPL1, NPHP4, NQO2, NRBP2, NT5E, OXER1, P2RX7, PADI2, PAG1, PASK, PATL2, PCIF1, PDXK, PFKP, PGM5, PHLDB3, PHYKPL, PIGL, PIGR, PIK3C2B, PKD1L1, PLD2, PLD6, PLEKHA7, PLEKHO2, PNMA8B, POR, PPFIBP2, PRKRIP1, PRORP, PRPF6, PTGFRN, PTGIR, PTPN6, QPCT, QTGAL, RAB11FIP4, RAB15, RAB20, RAC2, RARRES2, RASA3, RASSF4, RCSD1, RDH5, RENBP, RIBC2, RIMBP3, RINL, ROGDI, RP1L1, RPS6KA2, RPS9, RTP3, RUNX3, S100P, SAMD10, SAPCD2, SBF1, SCAP, SCIMP, SDK2, SEC16A, SERINC5, SERPINF1, SERPINH1, SESN1, SETD1B, SFSWAP, SFT2D3, SH2B2, SH2D6, SH3BP4, SH3PXD2A, SKAP2, SLC16A3, SLC25A10, SLC2A5, SLC41A1, SLC43A1, SLC49A3, SLX4, SMAD3, SMPD3, SNX27, SNX29, SORCS2, SOX15, SPEF1, SPIRE2, SPTBN1, ST6GALNAC1, STK32C, SUMO3, SYNGR3, SYTL3, TAFA1, TBCB, TBCD, TERF2, TEX101, TEX12, THEM5, TK2, TM4SF19, TMC8, TMEM167B, TMEM175, TMEM256, TMEM40, TMEM63C, TNF, TNFRSF10A, TNFSF10, TNXB, TOP1MT, TP73, TPRA1, TPST1, TRAF1, TRAF3IP3, TRIM16, TRIM22, TRIM27, TRIM40, TRPM2, TSNARE1, TSPAN2, TSSK4, TUBA4A, TXNDC8, UBE2F, UBE2O, UBR4, UROS, USHBP1, USP35, UTP4, UVSSA, VAT1, VKORC1L1, VMP1, VPS53, VSTM1, WDR27, WDR33, WDR37, WDR86, WFDC1, WIPI1, WNT5B, WRAP73, XRRA1, XYLT1, YWHAG, ZBTB12, ZBTB47, ZBTB7A, ZC3H3, ZCCHC14, ZCCHC24, ZFAND2A, ZNF185, ZNF19, ZNF256, ZNF337, ZNF425, ZNF7, ZNF786, ZNF791, ZYG11A

Column: 41467_2025_59333_MOESM22_ESM.xlsx-Supplementary_Data_20-Unnamed_42
Genes (598): AACS, AANAT, ABCA2, ABCC1, ABCC2, ABCG1, ABTB2, ABTB3, ACAT1, ACOT7, ACP5, ACSL5, ADAD2, ADAP1, ADAT1, ADGRA2, ADK, AFF3, AIM2, ALDH3B1, ALDH3B2, AMACR, ANK1, ANKDD1A, ANKRD11, ANKRD28, ANKRD33B, ANKRD44, ANO7, APBA2, APOL6, APRT, ARAP1, ARHGAP27, ARHGAP31, ARHGEF17, ARID5A, ARMH1, ARRB2, ARTN, ASAH1, ASGR2, ASPH, ATG4D, ATL3, ATN1, ATP11A, AVIL, BAHCC1, BAIAP2, BAIAP2L1, BCAR3, BEND7, BFSP1, BICD2, BLK, BLNK, BSCL2, BTG2, C12orf43, C1orf174, C2CD2, C8orf58, CA6, CABIN1, CACNA2D4, CALHM1, CAND2, CAPN3, CARMIL1, CARNS1, CARS2, CASP10, CC2D2A, CCDC112, CCDC149, CCDC25, CCDC40, CCDC57, CCDC88B, CCL16, CCL19, CCL23, CCR1, CCR2, CCR6, CCRL2, CCSER2, CD177, CD19, CD1D, CD300LB, CD38, CD48, CD72, CD79A, CD79B, CD81, CDC14A, CDC42BPB, CDCP1, CDKN1A, CEACAM21, CEACAM6, CECR2, CFAP251, CFAP46, CHI3L1, CHLSN, CHMP7, CHST15, CHST2, CISH, CLEC4C, CLEC4G, CLEC9A, CLN8, CMTM7, CNPY3, COL11A2, COL18A1, COL23A1, COL4A1, COPRS, COQ8A, COTL1, CPEB4, CPNE2, CPSF4L, CREB5, CSTL1, CTDP1, CTF1, CTSG, CTSK, CTSZ, CTTN, CYP21A2, CYREN, D2HGDH, DAGLA, DAGLB, DENND2B, DENND4B, DHRS9, DIAPH1, DLC1, DNAH10, DNMT3B, DNTT, DOCK1, DOCK10, DOK2, DRICH1, DTNBP1, DUSP22, DUSP3, DYNC2I1, EBF1, ECE1, ECHDC1, EEIG1, EHD1, ELOVL6, ENC1, EPHA4, EPN2, EPS8L2, ERN1, ESYT2, FAM50B, FAM53B, FASTK, FBLN5, FCER2, FCGBP, FCRL3, FITM1, FLT1, FLYWCH1, FOLR3, FPR2, FRMD4A, FRMD5, FRMD8, G0S2, GABRD, GAK, GALNS, GATAD2B, GATD3, GDPD5, GET4, GLB1, GLTP, GNA12, GOLGA3, GP1BA, GPD2, GPR65, GSDMD, GZMB, H6PD, HAL, HK1, HLA-DOB, HM13, HMGN4, HNMT, HNRNPUL1, HRC, HRH1, HS3ST3B1, HSBP1, HSD17B8, HSD3B7, HTRA3, IFFO1, IFITM1, IFT88, IGF1R, IGHMBP2, IL27, ILDR1, INPP4A, INTS15, IQCE, IQSEC1, IRAK2, IRF7, ISYNA1, ITGAE, ITGAL, ITGB2, ITGB7, ITIH1, ITPR1, JUP, KBTBD11, KCNAB2, KCNAB3, KCNE1, KCNJ15, KCNQ4, KEL, KIAA0513, KIAA0930, KIF1B, KIR2DL4, KLC1, KLF11, KLRK1, KRTAP4-12, KSR1, LAT, LCLAT1, LCN8, LDB1, LFNG, LGALS12, LGALS3BP, LGALS4, LGALS9C, LGR6, LIMD2, LIME1, LIMS2, LINGO3, LONP2, LOXL1, LPAR5, LPCAT1, LPIN1, LRIG1, LRP5, LRRC27, LRRC61, LSM7, MAD1L1, MAEA, MAML3, MAN2A2, MAP2K1, MAP2K6, MAST2, MAST3, MCM2, ME3, MED24, MEGF6, METAP1D, METRNL, MFGE8, MGAT4A, MGLL, MGRN1, MIB2, MICAL1, MINK1, MLKL, MLLT1, MMP17, MOB3A, MPG, MPRIP, MRGPRD, MRM3, MRO, MS4A1, MSRB2, MT2A, MTF1, MTRFR, MUS81, MX1, MYL6, MYO1H, MYO5C, MYOM1, MYOM2, NADSYN1, NCALD, NDRG2, NDST1, NDUFC2, NECTIN2, NEURL1B, NFIC, NHERF2, NKG7, NMUR1, NOC2L, NOP14, NOSIP, NOTCH1, NPEPL1, NPHP4, NQO2, NRBP2, NT5C2, NT5E, NUDT1, OBSCN, OSBPL5, OXER1, P2RX5, P2RX7, PACS2, PADI2, PAG1, PAOX, PAQR5, PASK, PATL2, PC, PCDH12, PCIF1, PDLIM4, PDXK, PELI3, PFKFB3, PFKP, PGM5, PHLDB3, PHYKPL, PIGL, PIGR, PIK3C2B, PILRB, PKD1L1, PLAGL1, PLD2, PLD6, PLEKHA1, PLEKHA7, PLEKHO2, PMFBP1, PNMA8B, POR, PPARA, PPFIBP2, PPP1R9A, PPT2, PRKAG2, PRKRIP1, PRORP, PRPF6, PRR5L, PRXL2A, PSMB9, PSRC1, PTGFRN, PTGIR, PTPN6, PTPRN2, QPCT, QTGAL, RAB11FIP1, RAB11FIP4, RAB15, RAB20, RAC2, RAPGEF3, RARRES2, RASA3, RASAL2, RASSF4, RCAN1, RCSD1, RDH13, RDH5, RELT, RENBP, REPIN1, RERE, RETREG1, RGS12, RIBC2, RIMBP3, RINL, RNASE1, ROGDI, RP1L1, RPS6KA2, RPS9, RPTOR, RSU1, RTP3, RUNX2, RUNX3, S100P, SAMD10, SAPCD2, SBF1, SCAP, SCARB1, SCIMP, SDK2, SEC14L1, SEC16A, SERINC5, SERPINA1, SERPINB2, SERPINF1, SERPINH1, SESN1, SETD1B, SETDB1, SEZ6, SFI1, SFSWAP, SFT2D3, SH2B2, SH2D4B, SH2D6, SH3BP4, SH3PXD2A, SIGLEC12, SIPA1, SIRPG, SKAP2, SLC11A1, SLC16A3, SLC1A3, SLC25A10, SLC2A5, SLC38A10, SLC41A1, SLC43A1, SLC49A3, SLX4, SMAD3, SMARCD2, SMPD3, SNX27, SNX29, SORCS2, SOX15, SP140, SPEF1, SPG7, SPIRE2, SPTBN1, SSH1, ST3GAL3, ST6GALNAC1, STARD13, STK24, STK32C, STX2, SUMO3, SYNGR3, SYTL3, TAFA1, TAP2, TBC1D2B, TBCB, TBCD, TERF2, TEX101, TEX12, THEM5, THEMIS2, THRA, TIAM2, TK2, TM4SF19, TMC6, TMC8, TMEM167B, TMEM175, TMEM256, TMEM40, TMEM63C, TMEM80, TMEM92, TMTC4, TNF, TNFRSF10A, TNFSF10, TNXB, TOP1MT, TP73, TPRA1, TPST1, TRAF1, TRAF3IP3, TRIM16, TRIM22, TRIM27, TRIM39, TRIM40, TRPM2, TSNARE1, TSPAN14, TSPAN2, TSPAN4, TSSK4, TTC39C, TTLL10, TUBA4A, TXNDC8, UBAC2, UBE2F, UBE2I, UBE2O, UBR4, UBXN11, UHRF1, URGCP, UROS, USHBP1, USP35, UTP4, UVSSA, VAMP1, VAT1, VAV2, VCAM1, VDR, VHL, VKORC1L1, VMP1, VPS53, VSTM1, WBP1L, WDR1, WDR26, WDR27, WDR33, WDR37, WDR46, WDR86, WFDC1, WIPI1, WNT5B, WRAP73, XRRA1, XYLT1, YWHAG, ZBTB12, ZBTB47, ZBTB7A, ZC3H3, ZCCHC14, ZCCHC24, ZFAND2A, ZNF185, ZNF19, ZNF250, ZNF256, ZNF337, ZNF425, ZNF7, ZNF786, ZNF791, ZSCAN18, ZYG11A
